Gene lists read by software from the paper's tables and supplementary files (Rummagene). Names were converted to human gene symbols, whatever the organism studied; row order is not kept.

Genes (5): CHERP CCNE1 SHMT2 DDX3X CDK2
Column: v1.xml-Table_1-RefSeq

Genes (32): RAD21 DDX3X TRIP12 EIF4A1 H2AC7 GNB1 NCBP1 RFC3 PSIP1 MYL12A SHMT2 ATAD3A UBP1 RPS23 RPS26 VIL1 SEPTIN9 IGF2BP1 RPN1 HCFC1 EXOSC10 SMCHD1 NUP62 HNRNPUL2 GNL3 CHERP UNC45A ASPH GTF3C1 KPNA2 ENO1 AP2B1
Column: v1.xml-Table_5-Common_name

Paper: PMC6667342
